Gene lists read by software from the paper's tables and supplementary files (Rummagene). Names were converted to human gene symbols, whatever the organism studied; row order is not kept.

Genes (63): AR ASH2L ATF2 BCL3 BRD4 CREB1 CTCF CUX1 DDX5 EBF1 ELF3 EP300 ERG ESR1 FOSL2 FOXA1 FOXA2 FOXP1 GABPA GATA3 GLI2 GLIS1 GRHL2 H2AZ1 HDAC2 HDGF HNF4A HNF4G HOXA4 HOXB13 IKZF1 JUN KDM5B KMT2A MAX MCM2 MYC NFIC NKX3-1 NR3C1 NR4A1 PIAS1 PML POLR2A PRDM10 RAD21 RELA RELB RING1 SCRT2 SMARCA4 SND1 TBX21 TFAP2C TOP1 TRAF7 TRIM24 ZBTB7A ZMYM3 ZNF18 ZNF366 ZNF384 ZNF692
Column: 41588_2025_2100_MOESM3_ESM.xlsx-20-Unnamed_1

Paper: PMC12165857
